Paper: PMC10180456
Source: Rummagene, which extracts columns of genes from supplementary tables. Genes are given as human symbols even where the study used another organism, and not in the table's order.

Column: molecules-28-03783.nxml--Active_Compound
Caption: in the insulin promoter. This suggests a correlation between squalene and insulin levels. Furthermore, **Table 1**  Target protein of squaleneSqualeneKRASRABGGTBRABGGTAFNTBSQUALENELETRPV1TRPV4
Genes (6): FNTB, KRAS, RABGGTA, RABGGTB, TRPV1, TRPV4
